Paper: PMC8604886
Gene lists read by software from the paper's tables and supplementary files (Rummagene). Names were converted to human gene symbols, whatever the organism studied; row order is not kept.

Column: 11033_2021_Article_6774.nxml--Gene_ID
Caption: TGF-β1 on the genes and signalling pathways discussed below can be found in Table **3**  Summary of the deregulating effects of transforming growth factor-β1 (TGF-β1) on genes and pathways in LX-2 cellsCIITACOL17α1COL4α6EGR2FAPFN1FOXS1HES1NOX4PI16PRG4PSG1SEMA3ASERPINB2TGFβIVCAM1VIP
Genes (25): GALNT5, MSTN, ZNF665, VCAM1, GRIN2A, COL4A6, PSG1, PPL, SLC27A2, GRIA1, COL17A1, SEMA3A, PLEKHG4, SERPINB2, PTPRC, ADRA1B, LRRC7, EVI2A, EVI2B, SOX3, PTPRN2, CHRM2, NR5A2, SEMA3B, CIITA

Column: 11033_2021_Article_6774.nxml--Gene
Genes (14): VIP, SEMA3A, FN1, VCAM1, HES1, FOXS1, FAP, PRG4, SERPINB2, CIITA, PI16, NOX4, EGR2, PSG1
